Paper: PMC13805607
Source: Rummagene, which extracts columns of genes from supplementary tables. Genes are given as human symbols even where the study used another organism, and not in the table's order.

Column: szag095_supplementary_data.docx-0-Gene
Genes (27): PBX1, PITX3, FBLN1, SLC6A3, SERPINF1, LMO3, NR4A2, SHH, FOXA2, NTNG1, BMP7, PKDCC, EN1, SPON1, TH, FLRT2, LMX1A, THBS4, DKK1, CORIN, TBP, TFF3, NRCAM, BARHL1, NPY, ALDH1A1, SLC18A2

Column: szag095_supplementary_data.docx-1-Gene
Genes (12): CORIN, ALCAM, IGFBP2, LMX1A, FOXA2, TBP, PDGFC, SERPINF1, EN1, TFF3, SPP1, NRP1

Column: szag095_supplementary_data.docx-4-Protein
Genes (9): CORIN, NRP1, ALCAM, IGFBP2, TFF3, SERPINF1, PLAU, PDGFC, NCAM1

Column: szag095_supplementary_data.docx-6-Day_11_LSB_S_F8_CHIR_relative_to_LSB
Genes (21): SPON1, MMP11, FREM1, SULF2, COL22A1, SERPINF1, NPTX2, THBS4, PTN, BMP7, NTNG1, NPFFR2, EFEMP1, NTN1, WNT5A, NPY, FBLN1, NRCAM, DKK1, PKDCC, TFF3

Column: szag095_supplementary_data.docx-7-Day_11_LSB_S_F8_CHIR_relative_to_LSB_S_F8
Genes (22): SPON1, SDCBP, INHBE, THBS4, COL22A1, SULF1, FLRT3, ADAMTS9, BMP7, DKK1, TFF3, NTNG1, ENPP2, FLRT2, LGI1, SERPINF1, BMP4, PKDCC, NPY, SULF2, STC2, STOX1

Column: szag095_supplementary_data.docx-8-Day_25_LSB_S_F8_CHIR_relative_to_LSB
Genes (20): MFNG, TFF3, C1QL1, F3, PTPRO, NENF, CHGA, DMRTA2, TGFBR3, IGFBP5, POSTN, SPON1, CALCA, COL3A1, SULF2, ALCAM, SERPINF1, ADCYAP1, CALCB, ASCL1

Column: szag095_supplementary_data.docx-9-Day_25_LSB_S_F8_CHIR_relative_to_LSB_S_F8
Genes (25): IGFBP5, SPON1, TGFBR3, SERPINF1, POSTN, TTR, ASCL1, CHGA, TFF3, THBS4, ID1, CPVL, DMRTA2, NGF, SULF2, CALCA, COL3A1, C1QL1, BMP7, ST6GALNAC5, F3, ADCYAP1, FREM1, PTPRO, MFNG
